Paper: PMC12104476
Source: Rummagene, which extracts columns of genes from supplementary tables. Genes are given as human symbols even where the study used another organism, and not in the table's order.

Column: 41598_2025_Article_3172.nxml--Primers
Genes (7): GRIN2A, GRIN2B, GAPDH, HCN1, GRIN3A, GRIN3B, HCN2
